Gene lists read by software from the paper's tables and supplementary files (Rummagene). Names were converted to human gene symbols, whatever the organism studied; row order is not kept.

Genes (12): FADS2, SPP1, IL10, CTLA4, NECTIN2, IL6, TIGIT, PVR, EHHADH, ACSL3, VSIR, TBP
Column: Table1.docx-3-Gene

Paper: PMC13503599
